Paper: PMC3257519
Gene lists read by software from the paper's tables and supplementary files (Rummagene). Names were converted to human gene symbols, whatever the organism studied; row order is not kept.

Column: nihms316133.nxml--Unnamed_2
Caption: plaque for their potential associations with coronary artery disease (CAD) in the CARDIoGRAM Consortium (**Table 2**)  Association of genome-wide significant and suggestive common cIMT and plaque SNPs with CAD in the CARDIoGRAM ConsortiumZHX2APOC1PINX1SLC17A4PIK3CGEDNRALDLRLRIG1
Genes (5): APOC1, EDNRA, PIK3CG, PINX1, ZHX2

Column: nihms316133.nxml--Nearest
Genes (8): APOC1, EDNRA, LDLR, LRIG1, PIK3CG, PINX1, SLC17A4, ZHX2
